Paper: PMC6791514
Source: Rummagene, which extracts columns of genes from supplementary tables. Genes are given as human symbols even where the study used another organism, and not in the table's order.

Column: cir-140-1318-s002.xlsx-ST3-Unnamed_1
Genes (9): TTN, DERL3, SH2B3, RGS10, BAG3, MTSS1, CDKN1A, CLCNKA, ZNF592

Column: cir-140-1318-s002.xlsx-ST4-Unnamed_1; cir-140-1318-s002.xlsx-ST5-Unnamed_1; cir-140-1318-s002.xlsx-ST6-Unnamed_1; cir-140-1318-s002.xlsx-ST8-Unnamed_2; cir-140-1318-s002.xlsx-ST15-Unnamed_1; and 1 more
Genes (8): DERL3, CLCNKA, BAG3, MTSS1, SH2B3, CDKN1A, TTN, ZNF592

Column: cir-140-1318-s002.xlsx-ST10-Unnamed_17
Genes (38): NACA, MAPRE2, SETBP1, SCN10A, SENP2, FADS2, EXOG, CTNNA3, MITF, GSS, ZNF436, LRIG1, FHOD3, USP25, VTI1A, TKT, MAPT, NFIA, CRIM1, NSRP1, PRKCA, TTN, MEF2D, TNNT2, SCN5A, KLF12, GOSR2, PLEKHA6, CDH13, IGF1R, ALPK3, DPYSL5, LRCH1, TBX5, TFEB, STRN, MYBPC3, CAV1

Column: cir-140-1318-s002.xlsx-ST11-Unnamed_2
Genes (5): BAG3, SH2B3, MTSS1, CLCNKA, ZNF592

Column: cir-140-1318-s002.xlsx-ST13-Unnamed_1
Genes (6): TTN, CDKN1A, DERL3, CLCNKA, ZNF592, MTSS1

Column: cir-140-1318-s002.xlsx-ST14-Unnamed_1
Genes (6): BAG3, SH2B3, TTN, ZNF592, DERL3, CLCNKA

Column: cir-140-1318-s002.xlsx-ST14-Unnamed_8
Genes (11): BCR, NMB, TRAFD1, WDR73, PJVK, SEC11A, CCDC141, PRKRA, DDI2, GRK5, EIF3A

Column: cir-140-1318-s002.xlsx-ST16-Unnamed_5
Genes (25): RGS10, DDI2, PRKRA, SEC11A, CCDC141, BAG3, HSPB7, BCR, SMARCB1, GRK5, NMB, WDR73, MMP11, ZNF592, ALPK3, SH2B3, TTN, CLCNKA, PJVK, MTSS1, ZSCAN2, TRAFD1, EIF3A, CDKN1A, DERL3
